Paper: PMC8474405 (part 11 of 11)
Gene lists read by software from the paper's tables and supplementary files (Rummagene). Names were converted to human gene symbols, whatever the organism studied; row order is not kept.

Column: mmc8.xlsx-T12-Gene_refGene
Caption: Patient SCLC 5 Annotated Mutations by Sample
Genes (483): PTH2R, UNC13C, RBMX, RIC1, TAS2R60, APOA4, FGL2, ADAMTS14, PDE4A, GOLGA6L22, IGSF1, GDPD2, IQSEC3, ELAVL2, WASHC1, DDX60, NEB, PFKFB1, DGKZ, KLHDC7B, NLRP5, SAMD3, IGSF22, IER3IP1, CYP21A2, PTPRD, RUNX3, ELFN1, NPHP3, ATP8B4, ANK2, OLIG1, NECTIN3, DSP, NHSL2, NYX, SCN10A, COL7A1, POC1B, ADAMTS12, IGBP1, OR51G1, NFE2, OBSCN, MUC3A, MAFK, RP1L1, NTM, SPHKAP, ITSN2, PABPC5, PIGN, LILRA4, PCDHA10, TENM1, AKAP13, SCN9A, RNF31, LAMB4, MAPK12, TPR, MS4A14, ARHGEF9, KRTAP5-5, FRMPD3, KCNIP2, OR6N1, FOXC2, FBXO8, OXSR1, OSGEP, COL20A1, FTSJ1, VWA3A, LRRC40, EMCN, ZAN, TAS2R10, SMYD1, CDK5RAP1, C8orf34, ADRA1A, CLSTN1, STK11IP, ADAM9, PTCD1, MLLT1, ZNF669, MAP4, MYO9B, DMD, CKAP5, OR10H2, FAM135B, LRRIQ4, NLGN1, ZNF468, MUC19, RTL8B, CEP290, NUTM2F, DDX60L, BAG3, TMEM52B, SLC25A12, IL1RAP, CMKLR1, AAR2, EXOC3L4, SANBR, GLDC, SART1, ARMC6, LHFPL1, OR13D1, PPAN, EPB41L4B, CDH6, NCBP2, COL1A2, PLXND1, BSN, OR13A1, ST6GALNAC6, NOTCH2, GPR139, SST, OR4C16, TUBB4A, SNX19, NHLRC2, CT47A6, PPP1R10, ZNF536, ZNF500, RIT2, OR8A1, WNK2, NPIPB3, POLR3A, ANAPC5, COL9A1, MPP1, SPATA7, RNF217, MUC12, MTCL1, NFASC, TRPS1, METAP1, FLVCR2, LPAR5, FAT4, TP53, ZNF555, PTTG1IP, L1CAM, CLEC10A, SYNRG, PRR35, TKTL2, TWF1, CALB2, KHDRBS1, TOGARAM2, TDRKH, TRDN, MRPL43, PAGE5, DNAH5, ADGB, ZSCAN25, PIGR, KDM5A, POLR2J3, MUC16, TCEAL6, CAMK2D, ADGRF3, ZNF629, GOLPH3, SPG7, TPCN2, KIF21B, CEP131, SLCO1B3, OR10G2, GHSR, MAD1L1, NHS, COL21A1, LBX2, CRMP1, PACRG, MEF2D, MYO18B, PLK2, LRP3, RNASE7, DOHH, STYK1, HEPH, TCAF2, SLPI, RUFY3, SVIL, DMXL2, MXI1, ZNF418, NSD2, FLG2, TUBB2B, AR, RIMS1, SLC25A25, PDE3B, ODF1, LTC4S, ZFP82, PPP1R21, ALDH1L1, CD1E, LRP1B, H1-7, NCOR1, PHF2, TGM6, ARL14EPL, ATG7, MIA2, EHMT1, ITGA4, BLTP1, CEP162, KIF1B, PHF14, XRCC1, PLPP4, GPM6A, BRWD3, ATP10D, WWC3, SSU72, MTNR1B, PYCR1, PNPLA7, TTN, MASP2, KBTBD13, USP38, PSMC1, SCUBE3, FERD3L, CBX5, ZCCHC12, ZSCAN32, LIMA1, NTRK1, ELN, SACK1G, BEX4, RYR1, CD99L2, CNTN4, IL17REL, HINFP, DMRT3, CFAP69, SCN1A, OR4C12, ERCC2, PPP6R2, RALYL, RRP7A, ABTB1, PBOV1, PTPRB, WDFY4, SPTAN1, SLCO4A1, PRR12, ADAMTS19, LPO, CADM3, FREM2, TIMELESS, ABCA13, TRMT2B, MAGEC1, RNF213, ITGA2, PLXDC2, ERBB4, ADGRG2, ABCA1, CWC25, WHR1, TMX3, UTRN, ZNF775, TBC1D25, CCDC120, CDH12, MUC4, AGO4, OR8K3, AFAP1L2, CD163L1, HTT, SHTN1, NDUFAF4, BBX, DNAJC13, PATJ, MTMR11, CCL11, ZNG1A, PDZD2, PLEKHH3, ALOX12, HDAC6, ELP6, IGFN1, DCAF12L2, VPS11, DUSP11, PCTP, FSCN3, GPIHBP1, ADGRG4, SEZ6L, SMPD1, UNC5D, ARHGAP33, DDX25, CUL4B, SLC35F1, AK2, SPATA6, ADGRF5, SLC26A4, SAGE1, LRCH1, FRMPD2, KCTD1, NKX2-6, TMEM132C, NLGN4X, MAP4K3, OR8B4, SERPINB6, PLEC, FBXL7, BTBD3, IQSEC2, DCN, DNMT1, DNAH12, UNC79, GPN1, GABRA3, CIAO3, COL4A6, ZNF679, SYNGAP1, CDKL5, PLD1, SEMA3E, PAH, MRPL19, PARG, VWC2, SRP72, TNFRSF11B, NPC1L1, FOXD4L1, GCC1, GPM6B, KDM1B, ZNF229, CDCA2, IGSF3, CSNK1D, PMFBP1, INO80, DIPK2B, TENM2, GPRASP1, FERMT1, PIK3C2B, FEZ1, ENGASE, SLCO1C1, RANBP3L, PSG11, AICDA, TRRAP, PSMG1, EFHB, TAF7L, LRRC7, ZNF467, LRRN2, EML5, POM121C, HCN3, MAGEB6, ARHGAP22, CHCT1, VANGL1, NID2, IMPDH1, GARIN5B, ZBTB35, FBN3, SPATA31A6, HMCN1, CHST4, OR5AR1, DOCK6, NRSN1, RTL5, CDH9, OR2T11, HMGA2, TFE3, MUC5B, MAML2, GRIN2A, PHF8, FFAR2, CSPG4, HIVEP1, CPM, PIGZ, VPS13C, KLC1, TMEM131L, FBXL16, ARB2A, PTTG2, NFIC, TASOR2, HGFAC, OR5K3, CACNA1A, GON4L, LRRC32, CFHR2, CAPN15, LAMC1, C1orf226, TTLL5, OPCML, HEPHL1, DYNC1H1, BRINP3, SPATA31A3, SATL1, ABCD1, GNA12, DLGAP4, TMED3, L2HGDH, ATP8B2, FSCB, GOLGA8B, APLP1, ANKRD11, FAHD1, RASSF10, RPS6KA6, ETS2, GABRE, LRFN2, PRICKLE3, SPEF2, PLCZ1, MYLK4, KLHL29, OR4N2, ACSM4, CD2AP

Column: mmc8.xlsx-T13-Gene_refGene
Caption: Patient SCLC 5 Annotated Mutations by Sample
Genes (489): NRN1, ANKRD11, PTTG1IP, NPC1L1, PPP6R2, FGL2, FSCB, DSP, CAMK2D, OXSR1, SPHKAP, ARHGAP33, RALYL, LAMB4, OR10G2, GPR139, EHMT1, SAGE1, COL7A1, SERPINB6, PIGR, GAGE10, MAGEB6, RNF31, PAH, COL4A6, OR51G1, DYNC1H1, ACSM4, PYCR1, CFHR2, PNPLA7, PTPRD, LRCH1, SEZ6L, ALDH1L1, ADGB, GABRE, CYP21A2, SCUBE3, CEP131, SLCO1C1, GOLGA8B, HMGA2, VWA3A, PATJ, PLEC, TASOR2, WHR1, ABCA1, ADAM9, ANKRD18B, CT47A6, ADAMTS2, ITGA2, ZAN, LIMA1, RNF217, MPP1, CADM3, PPAN, DNMT1, ELFN1, PLK2, CDKL5, KIF21B, OLIG1, SLCO1B3, MAD1L1, APOA4, TENM1, TIMELESS, OR6N1, MYO18B, DOHH, TOGARAM2, ZNF500, AGO4, CHST4, LILRA4, LRFN2, USP38, ITIH2, TRMT2B, FLG2, HDAC6, CPAMD8, ZSCAN25, HMCN1, CCDC120, RTL5, ARL14EPL, CAPN15, MEF2D, CPM, ADGRF5, TAF7L, IP6K1, CALB2, TNFRSF11B, NYX, STYK1, DDX60L, SATL1, MAFK, KCND2, AAR2, IER3IP1, PABPC5, IGSF1, SH3KBP1, TKTL2, COL1A2, PHF14, HERC4, MAP4K3, PCDHA10, UNC79, DCN, LPO, NDUFAF4, NCBP2, GARIN5B, NECTIN3, OR4C16, TAS2R60, GHSR, PDE3B, SAMD3, TMEM52B, KIF1B, WNK2, KLC1, MUC5B, MXI1, PTPRB, AR, LRP3, LBX2, SPEF2, PIGN, PSMC1, LRRC32, SLPI, NKX2-6, S1PR1, PDZD2, QTGAL, NFAM1, ZNF629, COL20A1, SLC35F1, ZNF468, CHEK1, SPG7, EOLA1, MUC16, ZNF229, ITSN2, APLP1, ALOX12, TACC1, HEPHL1, PDE4A, TRPS1, COL21A1, OBSCN, RYR1, LRRC7, SALL3, BEX4, CD1E, IMPDH1, TTN, CNTN4, TUBB2B, GATA4, SPATA6, RESF1, KCNIP2, MINPP1, NSD2, PHF8, OR4N2, ZFP82, ZNF775, CD99L2, ABCA13, NLRP5, NEB, IGFN1, FERD3L, MYLK4, SRP72, CDCA2, CLSTN1, GALK2, ATP13A5, ADGRD1, BRINP3, PCTP, BLTP1, GPRASP1, CDC27, SEMA3E, SPATA7, SCLT1, MRPL19, TPR, MUC19, ERICH6, MAGEC1, MTNR1B, ERCC2, DDAH1, RP1L1, RIC1, SLC26A4, ZNF560, TTC3, MLLT1, FRMPD3, FAM171B, ATN1, IL1RAP, EMCN, YAP1, GOLGA6L22, RIT2, BABAM1, MTMR11, PRAMEF17, GCC1, EPB41L4B, NSUN2, BARX2, NHLRC2, FTSJ1, ARHGAP22, OLIG2, AKR1C2, DIPK2B, DMD, CLEC10A, ZNF503, RNF213, CABIN1, PIK3C2B, MIA2, SNX10, CDH12, CAPS2, RASSF10, L1CAM, TCEAL6, CDK5RAP1, CWC25, CHCT1, OR10H2, MADD, ADGRG4, MUC4, PLD1, FRMPD2, CRMP1, ZNF555, FFAR2, COX18, TP53, FBXO8, ERBB4, CMKLR1, SPATA31A3, NRSN1, GON4L, UNC5D, FAHD1, GSPT1, ZSCAN32, SCN1A, PPP1R10, BRWD3, ATP10D, IGBP1, TENM2, SCN9A, OSGEP, SANBR, ZBTB35, MUC12, ZNF418, MTCL1, PACRG, DCAF12L2, PTCD1, OR13D1, LAX1, L2HGDH, ZNF479, LHFPL1, PFKFB1, RUFY3, ARHGEF9, AK2, VPS11, SHTN1, METAP1, ZNF679, CDKN2B, WWC3, WDFY4, ANK2, PTH2R, DMXL2, SLC25A12, GPM6B, NID2, SST, PIGZ, NPHP3, PPP1R21, ARB2A, CSPG4, OR13A1, ZCCHC12, TRPM2, ANAPC5, PLXDC2, RRP7A, NLGN4X, ST7L, ADARB1, AICDA, FZR1, ADRA1A, C1orf226, VPS13C, CDH9, LRP1B, IGSF3, GLDC, RNASE7, NFASC, DGKZ, CFAP69, POLR3A, NHS, ELN, NTRK1, PSG11, IQSEC3, TBC1D25, POM121C, CCL11, LRRC40, TGM6, OPCML, SCN10A, UTRN, JAZF1, BBX, VWC2, OR8A1, ELP6, VANGL1, ITGA4, ATP8B2, PGRMC2, ARHGAP42, DNAJC13, INO80, KLHDC7B, PMFBP1, FSCN3, RTL8B, PTTG2, BSN, NFIC, ZNF536, DDX60, TPCN2, HTT, TFE3, COL9A1, DMRT3, GRIN2A, TMED3, MS4A14, HINFP, CABP7, AKAP13, TRDN, CEP162, RPS6KA6, GNA12, FAT4, CBX5, GPM6A, ZNF467, POLR2J3, TMX3, GPIHBP1, ARMC6, LRRIQ4, ATG7, NFE2, TAS2R10, CD2AP, NUTM2F, HIVEP1, SMYD1, ADAMTS12, CATSPER2, PAGE5, ADGRG2, KPNA6, FBXL16, POC1B, ATP8B4, FEZ1, ZNF669, EML5, GABRA3, TUBB4A, ELAVL2, EXOC3L4, OR8K3, OR5AR1, ENGASE, FBXL7, LPAR5, TWF1, FLVCR2, IQSEC2, LIMK2, GPN1, OR5K3, SNX19, SLC25A25, CD163L1, ADAMTS14, TDRKH, DNAH5, PAM, IGSF22, MUC3A, CIAO3, NHSL2, FAM135B, ZNG1A, BTBD3, SYNRG, KRTAP5-5, SACK1G, HEPH, PRAM1, DLGAP4, TAF1C, PLEKHH3, RBMX, LRRN2, KBTBD13, TNFRSF4, TNK2, ABTB1, MRPL43, ARHGAP26, RIMS1, DNAH12, PLPP4, PLXND1, EFHB, OR2T11, SLCO4A1, OR4C12, C8orf34, CACNA1A, MYO9B, SPATA31A6, PBOV1, HLA-DRB1, BUB3, SVIL, ABCD1, IL17REL, PRR12, UNC13C, TMEM132C, SYNGAP1
